Paper: PMC8864115
Gene lists read by software from the paper's tables and supplementary files (Rummagene). Names were converted to human gene symbols, whatever the organism studied; row order is not kept.

Column: fped-10-824399.nxml--Family_no
Caption: found no maternal contamination in the amniotic fluid samples by short tandem repeat analysis. **Table 2**  The characteristic metabolite levels and DNA sequencing results in the amniotic fluid samples of 15 foetuses from MMA families referredF1F2F3F4F5F6F7F8F9F10F11F12F13F14F15
Genes (10): F12, F7, F8, ATP5PF, F2, F5, F9, F3, F10, F11
